Paper: PMC3361347
Source: Rummagene, which extracts columns of genes from supplementary tables. Genes are given as human symbols even where the study used another organism, and not in the table's order.

Column: SCI2012-461718.nxml--CD_marker_expression
Genes (5): ANPEP, THY1, NT5E, CD44, CD34
